Gene lists read by software from the paper's tables and supplementary files (Rummagene). Names were converted to human gene symbols, whatever the organism studied; row order is not kept.

Genes (9): C3, CETP, TIMP3, HTRA1, ARMS2, LIPC, CFI, APOE, CFH
Column: ijms-27-00202.nxml-Table_1-Gene

Paper: PMC12786248
